Paper: PMC12449340
Source: Rummagene, which extracts columns of genes from supplementary tables. Genes are given as human symbols even where the study used another organism, and not in the table's order.

Column: 109_2025_Article_2581.nxml-Table_2-Gene
Genes (5): IGF1R, KDM4B, MYOF, SEC14L1, STK11

Column: 109_2025_Article_2581.nxml-Table_3-Gene
Genes (6): CD2, DSP, MEF2C, UPF2, WAC, ZDHHC14

Column: 109_2025_2581_MOESM4_ESM.docx-2-SVGenes_Cluster1
Genes (115): ABL1, ABLIM1, ABLIM2, ACTN1, ACTR3, ADAM23, ADAMTS9, ADD1, ADD3, ANK2, ARNT2, BCL11B, BMPR1B, BMPR2, C3AR1, CACNA2D1, CCR3, CDC14A, CDHR4, CLDN10, COL11A1, COL26A1, CTLA4, CTNNA1, CTNNB1, DCDC2, DIAPH1, DMXL2, DPT, DTNA, F11R, FAM107B, FYN, FZD3, GLI3, GNAI1, GNAI3, GNG2, GNG7, GPR55, GRHL2, GRXCR2, GSK3B, HOMER2, HTR2A, IL1R1, ITK, KMT2C, MAPK1, MAPK10, MCUR1, MET, MME, MSR1, MSRB3, NCK1, NFATC3, NKAIN2, NLRP3, NOL3, NPR3, NTSR1, OTOGL, P2RX7, PAK1, PARD3, PDE1C, PDGFC, PECAM1, PIK3C2G, PIK3CA, PKD2, PLXNC1, PPP3CA, PPP3CB, PPP3R1, PRKCB, PRKG1, PXN, RAC1, RAP1A, RAP1B, RASA1, RDX, ROCK1, ROCK2, ROR1, ROR2, RYK, SCN7A, SDC2, SEMA3A, SEMA3C, SEMA4B, SEMA4D, SEMA5A, SGK1, SLC12A1, SLC24A3, SLC2A3, SLC44A2, SLC8A1, SLC8A3, SLIT2, SRGAP1, SRGAP3, STAT1, TJP2, TNFSF11, TRPC6, UNC5C, USP3, VAV3, VCL, WIPF1

Column: 109_2025_2581_MOESM4_ESM.docx-2-SVGenes_Cluster3
Genes (16): ADD3, DMXL2, FYN, GNG7, KMT2C, MTR, P2RX7, PAK1, PDGFC, PPP3CA, PPP3R1, PTPN22, ROCK2, SEMA3A, SGK1, UBE2L3

Column: 109_2025_2581_MOESM4_ESM.docx-2-HL_Cluster1
Genes (25): AFG2A, BTD, CDC14A, CEP78, CHD7, CHSY1, COL11A1, DCDC2, DIAPH1, DMXL2, EYA1, GRXCR2, HOMER2, KMT2D, LOXL3, MANBA, MET, MSRB3, NLRP3, OPA1, PDE1C, PLS1, RDX, SLC33A1, TJP2

Column: 109_2025_2581_MOESM4_ESM.docx-3-AGSGenes_Cluster1
Genes (37): ABL1, ABLIM1, ABLIM2, ACTR3, ADAM23, ADAMTS9, BMPR1B, BMPR2, FZD3, GLI3, GNAI1, GNAI3, GNG2, GSK3B, MAPK1, MME, NCK1, NFATC3, PARD3, PIK3CA, PLXNC1, PPP3CB, RAC1, RASA1, ROCK1, RYK, SDC2, SEMA3C, SEMA4B, SEMA4D, SEMA5A, SLIT2, SRGAP1, SRGAP3, TRPC6, UNC5C, WIPF1

Column: 109_2025_2581_MOESM4_ESM.docx-3-LEUKGenes_Cluster1
Genes (14): ACTN1, CLDN10, CTNNA1, CTNNB1, F11R, ITK, MAPK10, PECAM1, PRKCB, PXN, RAP1A, RAP1B, VAV3, VCL
